Gene lists read by software from the paper's tables and supplementary files (Rummagene). Names were converted to human gene symbols, whatever the organism studied; row order is not kept.

Genes (69): UNKL KDM5B EP300 TMEFF1 DOCK10 NKX1-1 TTN ARHGAP8 ASXL1 GPS1 MT-CYB COL6A3 HNRNPDL DMXL1 STAB1 CNOT11 ZNF865 LRTM1 ERAP1 MYLK EFR3B CBARP TOX GDI2 SLC6A1 PLEKHH2 USP20 RACK1 SLC4A5 ARHGEF2 SHANK3 DLG2 APBB1 ABCB6 APLP1 MB HECW1 PTGFR JPH3 CPVL SETD1A PTPRS PPFIA2 SLC12A1 SLC4A8 KCNJ6 OPRK1 SHROOM2 TRPV4 CELSR2 AQP2 MAP4K1 CLCN4 AHNAK NNAT RIMS1 KIDINS220 FMN1 ASPM MAST3 ERF SH3RF1 NPAS3 HDLBP DSCAM MLXIPL IQGAP2 MYH7 ANK2
Column: genes-16-01099.nxml-Table_2-Gene_s_withDe_Novo_Variant_2

Paper: PMC12470000
